Paper: PMC10695497
Source: Rummagene, which extracts columns of genes from supplementary tables. Genes are given as human symbols even where the study used another organism, and not in the table's order.

Column: medi-102-e35443.nxml--Name
Caption: and core targets of the degree in RRH are listed in Tables 1 and **2**  Core targets of hepatitisRELAAKT1JUNMAPK1TP53CCND1MYCESR1RB1MAPK14NFKBIAFOSCDKN1AHIF1A
Genes (14): AKT1, CCND1, CDKN1A, ESR1, FOS, HIF1A, JUN, MAPK1, MAPK14, MYC, NFKBIA, RB1, RELA, TP53
